Paper: PMC10806268 (part 102 of 167)
Source: Rummagene, which extracts columns of genes from supplementary tables. Genes are given as human symbols even where the study used another organism, and not in the table's order.

Column: mmc5.xlsx-h_all_v2022_1_Hs_symbols-Unnamed_353
Genes (535): A1CF, ABCC8, ABCD4, ABHD6, ABL1, ACTL6B, ACTR10, ACTR1A, ACVRL1, ADAM17, ADGRG1, AGA, AGBL4, AGTPBP1, AK3, AK9, AKAP6, AKR1B1, AKT1, ALOX15B, AMIGO1, ANAPC5, ANPEP, AP3M1, APOD, APTX, AQP1, ARHGAP12, ARHGEF5, ARID1A, ARID3A, ARMC12, ARRB1, ATG14, ATL3, ATP13A3, ATP1A1, ATP1B2, ATP5MC2, ATRX, ATXN1L, AVPR1B, B3GALT4, B4GALNT1, BAX, BCAS3, BCL2, BDH1, BIN1, BIRC3, BMI1, BMP4, BMP7, BRAF, BRCA1, C14orf39, CAB39, CACNA1C, CACNB2, CACNG4, CACTIN, CALCA, CALM3, CAPN2, CAPZA2, CAPZA3, CAV1, CCDC22, CCL13, CCL16, CCNA1, CCPG1, CD1A, CD2, CD81, CDC25B, CDC42, CDHR5, CEACAM1, CELF5, CENPN, CER1, CERKL, CFAP46, CFAP73, CFC1B, CH25H, CHIA, CHMP1B, CITED1, CLSTN2, CLTRN, COQ3, CRB1, CSNK2B, CTSD, CXCL10, CYB5R1, CYFIP1, CYP7B1, DAAM1, DBNL, DCP1B, DCUN1D4, DDO, DDX5, DEFB124, DKK1, DLX4, DOT1L, DPF2, DR1, DSCAML1, DYNAP, DYRK1A, EDN2, EGFR, ELF3, ELP3, ENY2, EPB41L5, EPGN, EPS8, ERBB3, ERRFI1, ESPL1, ESR2, ESRP1, ESRRB, ETS1, ETV6, F2RL1, FASLG, FASTKD2, FCGR1A, FCHSD1, FDFT1, FDXR, FES, FGF14, FGF3, FGF4, FGF9, FHL2, FIGN, FKBP1A, FKBP1B, FLOT1, FOSL1, FOXB1, FOXI1, FOXK1, FOXL2, FOXO4, FRMD7, FRRS1, FSTL4, FZD6, FZD7, GAB1, GABRA2, GAL, GALNT2, GATA2, GBA1, GBP1, GCK, GDNF, GGA3, GH2, GIGYF2, GLB1, GMDS, GNAI3, GOLGB1, GOT1, GPC3, GPER1, GPLD1, GUCY1A1, GZMB, GZMM, H1-10, H2AP, H3-3A, H4C6, HABP4, HASPIN, HIF1A, HIPK2, HLA-A, HLA-B, HLA-DRB4, HLA-E, HLX, HMOX2, HMSD, HNRNPD, HOXA10, HOXA9, HOXB2, HSD17B7, HSP90AB1, HSPA1A, HSPA8, HSPD1, HTR2B, HTRA2, HYAL2, IAPP, IFI16, IFIT3, IFNE, IFT74, IGFBP2, IGFBP5, IGSF10, IKBKG, IL13, IL17RA, IL18, IL1B, IL1RAPL1, IL1RN, IL2RA, IL33R, ILDR2, IRS2, ITGA1, ITGA2, ITGA2B, ITGA9, ITGAM, ITGB3, ITGB6, KATNAL2, KBTBD13, KCNA1, KCNA3, KCNB1, KCND1, KCNJ11, KDM1A, KIF14, KIF2B, KIF7, KIT, KLC4, KLF4, KLRK1, KMT2D, KPNA2, KRT1, LAMA5, LETM1, LETMD1, LGALS9, LIMCH1, LMTK2, LNPK, LONP1, LPAR4, LRFN4, LRRC8B, LSM2, LTF, LTN1, LY86, MAGEA3, MAP2K2, MAPK1, MAPK3, MAS1, MBP, MBTPS1, MBTPS2, MCEE, MCM5, MELTF, MFN2, MFSD2A, MICAL1, MID1, MINK1, MLH1, MLST8, MMP1, MOB3B, MOCS2, MON2, MOXD1, MPP4, MRNIP, MRPL22, MTCP1, MTDH, MTMR4, NALF2, NANOS1, NAV3, NBR1, NCAPG2, NCR1, NDFIP1, NDUFA13, NDUFAB1, NDUFV1, NEUROG1, NFASC, NFATC4, NINL, NIPBL, NLGN1, NME2, NOVA2, NRBP1, NRP1, NSRP1, NTRK1, NUFIP1, ODAD2, OPRD1, OR10A4, OR10AG1, OR10C1, OR10J4, OR10S1, OR11L1, OR1L6, OR2Y1, OR2Z1, OR4A47, OR4X1, OR52B2, OR5A1, OR5K4, P2RX4, PAFAH1B1, PAFAH1B3, PAK3, PBXIP1, PCCA, PCSK6, PDCD2, PDGFRA, PDLIM3, PDZK1, PELI3, PF4V1, PFKFB1, PGAP2, PIWIL3, PKP2, PLA2G1B, PLA2G5, PLEKHG6, POC1B, POTEE, POU4F1, POU4F2, POU4F3, PPIA, PPM1E, PPP1R1B, PPP2CA, PPP3CA, PRC1, PRDM9, PRKAG3, PRKAR1A, PRSS2, PRXL2C, PSD4, PSEN1, PSMA8, PSMD9, PTGER2, PTGES2, PTK2B, PTPN11, PTPRA, RAB11A, RAB1B, RAB24, RAB27B, RAB40AL, RAB5A, RAB5IF, RABGEF1, RAD54B, RAN, RAP2B, RAPGEF1, RASGEF1A, RASGEF1C, RC3H2, RCOR1, RELB, RELN, RGPD3, RHBDL2, RHOB, RHOU, RNF113A, RNF5, ROCK2, RPL24, RPLP1, RPLP2, RPS3, RPS6KA4, RRAS2, RREB1, RRM2B, RSPH9, RTCA, RTKN, RTN4R, S100A7, S100A8, SASH1, SASH3, SBDS, SCMH1, SCN3A, SDHAF2, SELENOS, SEMA5B, SENP2, SERP1, SERPINB11, SFRP2, SHARPIN, SLC16A3, SLC1A7, SLC22A7, SLC3A1, SLC40A1, SLIT2, SLURP1, SMARCB1, SMARCD1, SMG7, SMTNL1, SNAP29, SNAPC3, SNCA, SNX27, SNX6, SOCS2, SOCS7, SOD3, SON, SOX17, SPDYE1, SPP1, SPRED2, SRSF6, STK4, STX1A, STX4, SULT1A2, SYN1, SYNGAP1, SYNGR4, TACR3, TAS1R2, TBX3, TCF20, TCP1, TEK, TEKT1, TF, TFAP4, TFEC, TGFB1, TGFBR2, THG1L, TIMP1, TIMP3, TLE4, TLR2, TLR4, TMEM176A, TMEM187, TMEM259, TMSB15B, TMSB4X, TNF, TNFRSF1B, TNFSF12, TP53, TPM1, TRAPPC6A, TRIM27, TRIM74, TRMT61B, TRPC4AP, TRPC6, TRPC7, TRPM7, TRPM8, TRPV1, TSC2, TSG101, TUBA4B, TUBB1, UBE2I, UBQLN3, UQCRC2, USP44, VAMP3, VBP1, VIL1, VPS11, VPS37B, VPS4A, WASHC5, WBP2, WIPF1, WIZ, WNT5A, WNT8A, WRAP73, WRNIP1, WT1, XIAP, ZC3H12D, ZC3H4, ZCCHC8, ZDHHC17, ZMIZ2, ZNF655, ZPR1, ZYX

Column: mmc5.xlsx-h_all_v2022_1_Hs_symbols-Unnamed_354
Genes (536): AAK1, ABCA12, ABHD1, ACAN, ACSF2, ACSL5, ACSM3, ACTB, ACVR2B, AGMO, AGO2, AHCY, AHI1, AHNAK, AIFM1, AKAP8L, AKIRIN1, AKT2, ALOX12, ALOX15, AMBP, ANAPC13, ANAPC7, ANK2, ANXA1, ANXA9, APLF, APLP2, APOE, AQP6, ARF1, ARHGAP18, ARHGAP35, ARHGEF40, ARHGEF5, ARL14, ARMC12, ARRB2, ASB12, ASCC2, ASIC2, ATAD3A, ATAT1, ATG14, ATG5, ATP1B3, ATP5MC3, ATP5ME, ATP5PO, ATRIP, B3GALNT1, B4GALT1, BACH1, BAIAP2L1, BATF3, BAX, BBS7, BCL3, BIN1, BIRC5, BLOC1S2, BLOC1S3, BMAL1, BMERB1, BMP10, BMP7, BNIP2, BRAF, BYSL, CACNA1D, CACNA1S, CACNB3, CADPS2, CALR, CALY, CANX, CAPG, CAPN3, CAPZA3, CAPZB, CASP3, CAV3, CBL, CBS, CCL14, CCL17, CCND1, CD1B, CD244, CD34, CD36, CD3E, CD4, CDC25C, CDC42BPB, CDKL5, CENPS, CFAP20, CFLAR, CHMP2A, CHST11, CHST15, CILK1, CISD1, CLASP1, CLASP2, CLCA4, CLEC2A, CLEC4D, CLIC4, CLIP1, COL5A3, COLEC11, COQ2, CORO2A, CPNE6, CRB3, CSH1, CTDP1, CTDSP1, CXCR3, DCPS, DCUN1D2, DGKZ, DHX8, DISC1, DLGAP5, DLX5, DNA2, DNAAF19, DOCK8, DOK7, DONSON, DPY30, DRD2, DUOX1, DYNC1LI1, DYNLT3, DZIP1, E2F4, EGLN1, EIF2S1, EIF2S3, ELMOD2, EMC7, EMSY, EPGN, EPS15, ERBB4, ERI3, ESRRA, ESRRG, EXT1, EZR, F5, FADS6, FAM110A, FASN, FBXO45, FBXO7, FBXW11, FECH, FERMT3, FGA, FGF1, FGF10, FGF18, FGF4, FGF5, FHL1, FKBP1A, FKBP1B, FLT1, FOXA1, FOXC1, FOXC2, FOXL1, FOXO4, FPR2, FUZ, FYCO1, GATA3, GBF1, GBX1, GCM1, GHRL, GIT1, GJA3, GMFB, GNA12, GNAI3, GNG2, GNS, GPC4, GPD1, GPER1, GRIP1, GRSF1, GSK3B, GUCY1B1, GUCY2D, H2BC12, H3-3B, H4C12, H4C9, HACD3, HAS2, HDAC8, HIP1R, HLA-A, HLA-B, HLA-DRB1, HLA-DRB5, HLA-F, HMGA2, HMGB1, HOXA10, HOXA11, HOXA9, HOXB3, HPF1, HSP90AA1, HSPA1A, HSPA1B, HTR1F, HTR2C, IDE, IER5, IFI16, IFNA5, IGBP1, IGFBP7, IKZF3, IL11, IL15, IL2, IL27RA, IL2RB, IL3, IL36RN, INCENP, INHBE, INO80, INPP5K, IP6K2, IRX3, ITGA3, ITGA4, ITGA5, ITGAD, ITGB1BP1, ITGB2, ITGB8, ITIH4, ITPKA, KCNA2, KCNA4, KCNC1, KCND2, KCNH5, KCNMB3, KCNN4, KDM1B, KIF14, KIF2A, KIF6, KNSTRN, KPNA1, KRT19, LAMB1, LATS1, LGR4, LIF, LIME1, LSM14A, LYN, MAP1A, MAP1S, MAP3K7, MAPK3, MAPK8, MAPKBP1, MAST4, MBL2, MCF2, MCM6, MCOLN1, MECOM, MKS1, MMP14, MMP2, MNAT1, MOAP1, MORC2, MPL, MRE11, MSX1, MT-ND2, MTOR, MYH15, MYH2, NAA30, NABP2, NAE1, NANOS1, NANOS3, NAPEPLD, NAT10, NDFIP2, NDUFB1, NDUFS4, NECAB2, NEUROD1, NF1, NIPA2, NLGN1, NME5, NOS1, NPHP1, NPHP3, NPM1, NPNT, NSMCE2, NTRK2, NUDT14, NUP54, OPRK1, OR11L1, OR2I1, OR2L8, OR4C3, OR4D6, OR5C1, OR5J2, OR6C65, OR6S1, OR6T1, OR7E24, OR8K5, P2RX2, P2RX4, PAFAH1B1, PAFAH2, PAK1, PALS1, PAPLN, PCCB, PCID2, PCSK4, PCSK9, PCTP, PDCD4, PER2, PFKFB2, PGF, PGLYRP1, PGM2, PHACTR1, PHLDB1, PICALM, PID1, PIK3R4, PINK1, PIP4P1, PIP5K1C, PLA2G4A, PLCB1, PLCB3, PLEKHA1, PLPPR4, PLXND1, POR, POU4F2, POU5F1, PPL, PPP1CA, PPP2CB, PPP2R1B, PRAMEF6, PRKAG2, PRKCZ, PRKDC, PRKN, PRRT1, PRSS3, PSEN1, PSMB8, PSMD10, PTAFR, PTGER4, PTH, PTK2, PTPRC, PTPRE, RAB13, RAB1A, RAB3GAP1, RAB5C, RAC1, RAD17, RALGAPB, RANBP1, RASA1, RASD2, RASGEF1A, REST, RFPL1, RFX6, RGPD8, RHBG, RHOG, RIGI, RIN2, RIPK1, RNASET2, RNF144A, RNF8, ROBO3, RPL11, RPS3, RSPO1, RTF1, RYK, S100A12, S100A9, SAFB, SCN5A, SCNN1D, SCT, SEC16A, SEH1L, SELENOK, SEMA4G, SERPING1, SETD2, SETD7, SF3B6, SFRP2, SFSWAP, SH3GLB1, SHANK3, SKA1, SLC12A5, SLC1A6, SLC25A22, SLC25A23, SLC25A30, SLC2A1, SLC3A2, SLC6A5, SMAD3, SMARCA2, SMARCA5, SMARCC1, SMARCD2, SMG1, SMPD2, SNAPC4, SNW1, SNX1, SOX17, SOX9, SP1, SPART, SPATA13, SPDEF, SPI1, SRF, SRPK1, ST3GAL4, STK40, STXBP1, SULT1A1, SUMO1, SYNJ1, SYP, SYTL4, TACR1, TAF10, TAFAZZIN, TAOK2, TBC1D2, TCAF2, TCF3, TDG, TENT5A, TFDP1, TFPI, TGFB2, TGFBR3, TGM5, TLN1, TLR2, TLR4, TMEM119, TNF, TNFAIP3, TNFAIP6, TNFSF10, TNIK, TNKS, TNNI3K, TNPO3, TNRC6A, TOR1A, TP53, TPM2, TRAT1, TRIM49B, TRMT61B, TRPM2, TSC1, TSHR, TTC19, TUBB2A, TWIST1, TYW2, UBAC2, UBASH3A, UBE2L3, UBXN4, UQCRFS1, USP47, VAMP2, VDAC1, VNN1, WFS1, WNT10B, WNT3A, WWC3, XRN2, YES1, ZC3HAV1, ZFY, ZNF25, ZZZ3

Column: mmc5.xlsx-h_all_v2022_1_Hs_symbols-Unnamed_355
Genes (536): ABCA1, ABCA12, ABCB1, ABCG5, ABRAXAS1, ACOX1, ACTA2, ACTB, ACTN4, ADAM9, AGER, AGT, ALAD, ALAS1, ALCAM, ALKAL2, ALOX5, AMIGO1, ANAPC5, ANGPTL3, ANK3, ANKLE2, ANKRD53, ANXA2, APH1B, APOA1, APOC2, APP, ARHGAP20, ARHGAP35, ARHGAP42, ARHGDIG, ARHGEF5, ASB3, ASIC1, ASIC5, ATF5, ATP1A2, ATP5F1B, ATP5PF, ATP6V1D, AVPR1A, AXL, B3GALT2, B9D1, BARD1, BAZ1B, BBS7, BCAS3, BCAT2, BCL2, BCL3, BDNF, BFAR, BMPR1A, BORA, BRAF, BRCC3, BRMS1, BTAF1, BTK, C1QA, CACTIN, CAMP, CAPNS1, CBLB, CCDC178, CCDC47, CCDC88B, CCDC88C, CCL1, CCL15, CCL18, CD1C, CD33, CD36, CD4, CD40, CD8A, CDC27, CDC42, CDK1, CDK12, CEACAM1, CER1, CHMP2A, CHRNA9, CISD2, CLEC12B, CLN6, CMPK1, CNIH3, CNOT1, CNOT6L, COPZ1, CORO1C, COX16, CRB2, CYBRD1, DCSTAMP, DDX19A, DDX3Y, DDX54, DHX9, DLX6, DMAC2L, DNASE2B, DNLZ, DOCK10, DOCK7, DPYSL5, DRD3, DSTYK, DYNLT2, DZIP3, EDNRB, EFEMP2, EGR3, EIF2AK3, ELN, ELOA2, ELP6, EMILIN2, ENPP7, EPB41L4B, EPHA2, EREG, ERMN, ESYT2, ETS1, EVI2B, EXOSC5, F7, FADD, FASLG, FAU, FBXL18, FBXL7, FBXO43, FCGR2B, FDPS, FEN1, FEZF2, FGB, FGD2, FGF1, FGF16, FGF2, FGF5, FGF6, FGFR1, FKBP1A, FKBP1B, FKBP4, FLCN, FMNL1, FN1, FOXA2, FOXD1, FOXD3, FOXE3, FRZB, FUNDC2, FYTTD1, GABRB2, GBX2, GDAP1, GEMIN5, GFI1B, GHSR, GIT1, GJA4, GLE1, GNAI2, GNRH1, GNS, GOLGA1, GP2, GPC1, GPC5, GPD1L, GPI, GPR137B, GPR161, GPT2, GSK3B, GTF3C1, GUCY2F, H4C11, HAS2, HCCS, HCK, HHIP, HIF1A, HIPK2, HLA-DRB1, HLA-E, HLA-F, HLA-G, HMGB2, HOXA10, HOXA11, HOXB8, HOXD9, HSP90AA1, HSP90AB1, HSPA1B, HSPA2, HTR1D, HTR3A, ICA1, IDH1, IFI27, IFI6, IFNA16, IFNE, IFT38, IGF1, IGF2R, IL10, IL12A, IL18, IL27, IL2RA, IL2RG, IL36B, IL4, INPP5K, INS, ITFG2, ITGAE, ITGAV, ITGB1, ITGB3, ITGBL1, ITK, ITPKB, ITSN2, JAK2, JAM3, KANK1, KAT2B, KCNA3, KCNA5, KCNB2, KCNC2, KCND3, KCNQ1, KCTD21, KDR, KIF3C, KMT5C, KPNA2, KRT31, L3MBTL1, LAMB2, LBR, LEMD3, LHX2, LMOD3, LMTK1, LOC102723407, LRFN3, LSM1, MACIR, MAD1L1, MADCAM1, MAGED1, MAP3K11, MAPK4, MAPK7, MAPT, MARCHF7, MBL2, MCM7, MDK, MED1, MET, MFSD2B, MINK1, MMP3, MMP8, MNAT1, MOB1A, MRE11, MRPL17, MSX2, MT3, MTFR1L, MTMR2, MTMR7, MYCN, MYO5C, NALF1, NANOS3, NCK1, NCS1, NDUFB2, NDUFS5, NFASC, NFATC1, NHERF1, NHERF2, NHLRC1, NKX2-8, NLGN1, NLRP1, NOL3, NOM1, NOP53, NOS1, NOS2, NPHS1, NR3C1, NUAK1, NUP85, OBSCN, ODAM, OGFOD1, OPRM1, OR10H3, OR1K1, OR2A2, OR2AK2, OR2L8, OR2W3, OR4C13, OR4D11, OR4D5, OR4S1, OR5D13, OR6C6, OR6C68, OR8H3, OR9A2, P2RX7, PABPC3, PAF1, PAK2, PALM, PARP9, PATL1, PATL2, PAX5, PBXIP1, PCBP2, PCNT, PDCD5, PFKFB3, PHACTR1, PHIP, PHLDB2, PIAS4, PICK1, PIDD1, PIH1D1, PIK3C2G, PITPNC1, PKNOX2, PLA2G4C, PLCG1, PLEC, PLXND1, PNLIPRP1, PNPLA3, PNPLA8, PNRC2, POU3F2, PPARA, PPP1CB, PPP1R35, PRC1, PRKCA, PRKCQ, PRKD1, PRPS1L1, PSMB10, PSPN, PTGR3, PTGS2, PTH, PTHLH, PTPN11, PTPN9, PXDN, PXN, PZP, RAB11A, RAB29, RAB9A, RAC1, RAC2, RACGAP1, RAD51, RALGAPA2, RAP1B, RASA2, RASGEF1C, RB1, RBM26, RBP1, RECK, RET, RGS9BP, RIPOR1, RNASE2, RNF180, RNF40, RO60, ROCK2, ROPN1, RORA, RYK, S100A10, SACK1H, SCARB1, SCN7A, SDCBP, SEC31A, SEMA4A, SEPTIN5, SERPINA11, SERPINE1, SEZ6L, SGK1, SHANK2, SIN3A, SIRT2, SIRT7, SLC12A4, SLC16A7, SLC1A1, SLC1A7, SLC25A4, SLC2A2, SLC30A1, SLC39A1, SLC39A7, SLCO2B1, SLFN12, SMAD1, SMARCA4, SMARCA5, SMARCD3, SMC1A, SMC3, SMG6, SMPDL3B, SMYD2, SNAPIN, SNX14, SNX2, SNX25, SOBP, SOS1, SOX2, SPAG4, SPDEF, SPDL1, SPG11, SPIB, SRPK2, SRSF4, STK11, STMN1, STON2, STXBP2, STYXL2, SUFU, SULF1, SULT1A3, SWAP70, SYCP2L, SYNJ1, SYNJ2, SYT1, TAL1, TBC1D10A, TBCE, TBCK, TBX5, TCF7L2, TEKT2, TFAP2A, TGFA, TGFB3, TGM2, THBD, THY1, TICAM2, TIGAR, TLR4, TMEM100, TMEM163, TMEM63C, TNFAIP3, TNFSF18, TP53, TPM1, TPM3, TREM2, TRIM5, TSC2, TSSK1B, TUBA1A, TUBA3C, TUBB1, TUBB2B, TYK2, UBE2A, UBE2N, UQCRH, USP33, USP40, VAMP7, VAX2, VDAC2, VIM, VNN2, WDTC1, WT1, WWC1, YBX1, YBX3, YEATS4, YTHDF2, YWHAE, ZBP1, ZBTB7B, ZDHHC9, ZFP36, ZFYVE21, ZHX2, ZNF324, ZSCAN21, ZYG11A

Column: mmc5.xlsx-h_all_v2022_1_Hs_symbols-Unnamed_356
Genes (535): ABCB7, ABCC8, ABCD2, ABCG8, ABL1, ABLIM3, ABO, ACAD10, ACTG1, ACVR1, ACVRL1, ADAMTS1, ADGRD1, ADIPOR1, AHI1, ALB, ALDH1A3, ALOX5AP, AMBRA1, AMIGO2, ANAPC7, ANKRD49, AOAH, APOA2, APOH, ARCN1, ARHGAP29, ARHGAP30, ARHGAP35, ARID1A, ARL4D, ARL8B, ARMC5, ARRB2, ASAP2, ASH1L, ATP1A3, ATP5ME, ATXN7L3, B3GALT1, BACE1, BAD, BAHD1, BAIAP2L2, BAMBI, BARHL2, BCAS3, BCL2L1, BCL6, BEST1, BIRC5, BLID, BMPR1B, BOD1, BRCA2, BRDT, C5, C6orf89, CACNA1A, CACNA2D1, CACNB4, CACNG7, CALB1, CALM1, CALR, CAPN3, CAPN6, CCL11, CCL19, CCL2, CCNA2, CD19, CD1D, CD244, CD40LG, CD5, CDC6, CDKL5, CDON, CENPX, CFAP141, CFAP43, CFH, CHMP6, CHRNA6, CKB, CLCA4, CLEC3B, CLTCL1, COPG1, COPS3, COQ3, CRB1, CREB1, CRISPLD2, CXCL8, CYP27A1, CYP4X1, DACT1, DDRGK1, DDX10, DDX39B, DERL2, DGKZ, DHX29, DIO2, DIS3, DIXDC1, DKK1, DMRT1, DOT1L, DPEP1, DPF2, DTNBP1, DUSP1, DYNLT1, DZANK1, DZIP1, EEF1A1, EEF2K, EGR1, EIF2S1, EIF3K, EIF4A1, EIF6, ELMOD1, ELMOD2, ELP2, ENAH, EPX, ERP44, ESR1, ETF1, ETS2, EVI2B, EXT1, F2, F8, FAF2, FBXW11, FBXW7, FCSK, FDX1, FGD2, FGF2, FGF3, FGF6, FGF7, FGFR3, FGR, FIG4, FKBP1B, FKBP6, FLNA, FLOT2, FOS, FOXA3, FOXJ1, FOXP1, FRMD7, FSHB, FZD5, GABBR1, GABRB3, GALNT9, GAP43, GAS2L3, GATA4, GCLC, GGA2, GIT1, GJA1, GJC1, GJC2, GLI1, GMFG, GNAI3, GOLGA7, GP2, GPC1, GPC2, GPC6, GPER1, GPHB5, GPLD1, GPX1, GSK3A, GSK3B, GTF2I, GZF1, GZMA, H4C1, H4C3, HAS3, HASPIN, HAT1, HAUS4, HCAR2, HDAC1, HECTD4, HECW2, HERPUD1, HFE, HINT1, HIPK2, HLA-F, HLA-G, HM13, HMOX1, HOMER1, HOXA11, HOXC10, HOXD10, HPGD, HPGDS, HS3ST5, HSP90AB1, HSPD1, HYAL2, ICA1, IDI2, IFNA1, IHH, IL12B, IL1B, IL2RG, IL33, IL36G, IL37, IL3RA, IL4, IL5, ILK, INPP5F, INPP5K, INSR, ISG15, ITCH, ITGAL, ITGAX, ITGB1, ITPKA, JAK2, JUN, KCNA4, KCNA6, KCNE1, KCNG2, KCNK4, KCNMB4, KCNV1, KEAP1, KHK, KIF5A, KIFC2, KL, KNL1, KRAS, KRT32, LAG3, LAMB3, LATS2, LBP, LCMT1, LCP1, LDHA, LHX2, LHX6, LIMS1, LITAF, LMAN1L, LMOD2, LPAR3, LRRC49, LTBP4, MAPK3, MAPK6, MAPK8, MCUB, MED1, MEF2A, MEF2C, METTL17, MFGE8, MIP, MMP7, MNDA, MPEG1, MRTFB, MT-CO1, MT3, MTF2, MTG2, MTMR3, MTOR, MYH6, MYH9, MYO1G, MYO6, MZT1, NALF2, NANOS3, NCK2, NCKAP1L, NCOA3, NDUFB11, NDUFB3, NDUFS6, NFATC2, NHERF1, NIPBL, NLRP2B, NOL8, NOS3, NPTX1, NPY, NR3C2, NRP1, NRP2, NSFL1C, NSUN3, NTN1, NUP205, NUP54, NUP98, OCEL1, ODC1, OR10H2, OR11H12, OR1D2, OR1J4, OR2AK2, OR2B6, OR2L3, OR4C12, OR51F1, OR5D16, OR6Q1, OR8H2, OTOF, OTUD5, P2RX3, PAFAH1B1, PAG1, PAK1, PAK2, PAK3, PALLD, PARN, PCK1, PDGFRB, PDLIM3, PELP1, PFKFB4, PHB1, PHLPP2, PICK1, PIGN, PIK3CB, PIM1, PJA2, PLCB1, PLCE1, PLCG2, PLSCR2, PLXND1, PNLIPRP2, PNPT1, POFUT3, POLDIP3, POLR1A, POU2F3, PPARA, PPARD, PPARG, PPP1CC, PPP1R8, PPP2R5A, PPP3CA, PPP3CB, PRKCA, PRKDC, PRKN, PRMT6, PROX1, PRPS1L1, PSMD1, PTH1R, PTHLH, PTPRG, PXYLP1, PYCARD, PYGO2, QPCT, RAB22A, RAB7B, RAB8A, RAC2, RACGAP1, RAD1, RAD52, RAF1, RAN, RAP1GDS1, RAP2B, RASA3, RASAL3, RASGRF1, RBP2, RBPJ, RC3H2, RCOR1, RELA, REXO4, RFX3, RGMA, RGPD6, RGS20, RIN3, RNASE3, RND2, RNF115, RNF144B, RNF148, RNF185, RPS3, RPTOR, S100A12, S100A6, SAMD1, SCAI, SCIMP, SCNN1A, SEC31A, SEL1L, SEMA3G, SEMA6A, SEPTIN4, SERPINA1, SERPINF2, SETD3, SFI1, SFPQ, SFRP1, SH3GL2, SH3RF3, SIN3A, SIRT6, SLC2A1, SLC2A3, SLC33A1, SLC35E1, SLC38A1, SLC7A11, SMAD1, SMAD2, SMARCB1, SMARCE1, SNW1, SNX3, SNX6, SOCS1, SORCS3, SOS2, SOX4, SPATC1, SPDYE1, SPI1, SPINK7, SPRED2, SPTBN1, SREBF1, SRGAP2, SSH1, STXBP3, SULT2A1, SUPT4H1, SURF4, SYK, SYT2, SYT4, TAB2, TBX1, TBX2, TBX21, TCF12, TCF25, TGFB1, TGFB1I1, THADA, THBS1, THBS3, THEM5, TJP1, TNF, TNFRSF11A, TP53, TP53BP1, TPBG, TPD52L1, TPM4, TRA2A, TRAPPC4, TRIM68, TRPC6, TRPV1, TSC2, TSEN34, TSPO, TSSK6, TTC29, TUBD1, TWIST1, UBE2B, UBE2Z, UBE3A, UBR2, UCP2, UFSP2, ULK2, UPB1, VIPR1, WASF2, WDR45B, WFDC8, WNT3A, XIAP, XK, YTHDF1, YWHAH, ZBTB16, ZCCHC3, ZCRB1, ZGRF1, ZNF404

Column: mmc5.xlsx-h_all_v2022_1_Hs_symbols-Unnamed_357
Genes (539): ABCA3, ABCC8, ABHD6, ABL1, ABLIM3, ACSBG2, ACTB, ACTG1, ACVRL1, ADTRP, AGFG1, AGO2, AHI1, AIP, AK3, ALAS1, ALCAM, ANKLE2, ANXA8, AP1S2, AP2A2, APOC2, APOC3, APOE, APPL2, AQP11, ARHGAP12, ARHGAP6, ARHGEF15, ARL13B, ARMC2, ASAP1, ASAP3, ASB3, ATG5, ATP5PF, ATP8B1, AURKB, AVP, BAG4, BARHL2, BBS7, BCHE, BCL7A, BECN1, BLOC1S1, BMP10, BMP2, BMPR2, BOLA2B, BRAT1, BRMS1L, BRSK1, BST2, BTAF1, BUB1B, C1QB, C1QBP, CACNA1A, CACNA1B, CACNB1, CALB1, CALB2, CALY, CAPN3, CASP3, CASQ1, CATSPERZ, CCL11, CCL20, CCL21, CCL3, CCL5, CCNE2, CCNK, CD1E, CD209, CD27, CD40, CD6, CD70, CDC25A, CDH26, CEP290, CFLAR, CHD7, CLEC4D, CLEC4G, COPS2, CORO1C, CPEB3, CRH, CSMD1, CTDSP1, CUL9, CYFIP1, CYP4A22, DBF4B, DCAF1, DDIT4, DDX31, DDX43, DEF8, DENND2B, DHX15, DIO1, DIS3, DKK1, DKK4, DNMT3A, DOK7, DPM1, DPP4, DUSP21, DUSP3, ECSCR, EEF1A2, EFEMP1, EGFL6, EIF2A, EIF4A2, ELOC, ELOVL4, ELP6, EPB41L3, ERC1, ERCC6L2, ERLEC1, ETV1, EYA1, EZH2, F2RL1, F8A1, F9, FAM89B, FAM8A1, FBP1, FCHO1, FCN3, FDXR, FER, FERMT1, FGF10, FGF4, FGF7, FGF8, FH, FHOD1, FHOD3, FKBP1B, FKBP6, FLT4, FOXC2, FOXO1, FOXQ1, FSHB, FXYD1, FXYD2, FXYD6, FZD5, G6PC3, GABRG2, GANAB, GARS1, GATA6, GJA5, GLI2, GLUL, GNAQ, GOLGA2, GPC5, GPI, GPR65, GREM1, GRIN2A, GRIP1, GRM8, GRSF1, GSK3B, GSN, GTF2F1, GTF2H4, GTF2I, GTPBP3, GZMA, H2AC8, H2BC8, H4C4, H4C8, HABP4, HAP1, HCFC1, HDAC2, HILPDA, HIP1R, HLA-E, HLA-F, HLA-G, HLX, HNF4A, HOXA13, HOXD10, HPGD, HPS1, HPX, HS2ST1, HSD17B10, HSP90AA1, HSP90B1, HTR2A, HTR4, HUS1, IFI6, IFNG, IFT81, IFT88, IGFBP5, IHH, IKBKE, IL13, IL1A, IL1RN, IL36A, IL4, IL4R, IL5RA, IMPG2, INCENP, INPP5F, INPP5K, INSRR, INSYN1, INTS7, ITGAM, ITGB1, ITGB3, ITPR3, JAK1, JAK3, JUNB, JUP, KARS1, KAT2B, KATNAL1, KCNA5, KCNH5, KCNIP2, KDM2A, KIF14, KIF5B, KISS1, KIT, KRT33A, LACRT, LAG3, LAMA2, LAMC1, LAMP1, LAMTOR2, LARP6, LDHB, LEMD2, LGSN, LHX9, LIN9, LPXN, LRAT, LRRFIP2, LTN1, MAP1B, MAP1LC3B2, MAPK1, MAPK7, MAPK8IP3, MAPK9, MBP, MCOLN1, MCPH1, MEAF6, MED1, MED4, MEFV, MICALL2, MKLN1, MKS1, MLH1, MLKL, MLST8, MMD2, MMP8, MON1B, MPG, MR1, MS4A2, MT-ND4, MT3, MTMR2, MYB, MYEF2, MYH9, MYOC, NCBP1, NDST1, NDUFB4, NDUFS7, NDUFS8, NFATC3, NFE2L2, NHERF1, NIPBL, NKAPL, NLGN1, NLGN2, NLGN4X, NLRP12, NMI, NOC4L, NOCT, NPB, NPC1, NPNT, NR1D1, NRCAM, NRG2, NRP1, NSFL1C, NSUN2, NUMB, NUP85, OBSCN, OR10H1, OR14A2, OR1F1, OR2A5, OR2F1, OR2L3, OR2M2, OR4F21, OR5AS1, OR5W2, OR9I1, OXA1L, P2RX4, PAGR1, PAK3, PARD3, PARVB, PARVG, PAWR, PBK, PBRM1, PBX3, PCARE, PCID2, PCK2, PDE11A, PDE4B, PDZD2, PEAK1, PEF1, PFKL, PGAP2, PHB1, PIDD1, PIK3CD, PIK3CG, PIP5K1C, PIWIL2, PKN1, PLA2G3, PLCE1, PLD2, PLSCR3, PON1, POU4F2, PPIB, PPP1R15A, PPP1R1A, PPP1R42, PPP1R9B, PPP3CA, PPP3R1, PPP4R3B, PRDM9, PRLHR, PSMB8, PSMC1, PSME1, PSME4, PTAFR, PTH1R, PTH2R, PTMA, PTN, PTPRM, PTRH2, QARS1, RAB13, RAB40AL, RAB8A, RALA, RANGAP1, RAPGEF1, RARG, RASGRF2, RBBP6, RBMXL1, RBP4, RCC1L, RGP1, RGPD2, RHEB, RHOBTB3, RHOH, RNF144B, RNMT, RPH3AL, RPL23, RPS27A, RPS3, S100A13, S100B, SAMD4A, SAXO6, SCAF8, SCARA3, SCNN1B, SDK1, SDR16C5, SEC22B, SEMG1, SERPINA10, SERPING1, SH2B1, SH3BP4, SH3GL3, SHISA8, SIAH3, SIN3B, SLC13A4, SLC25A3, SLC2A4, SLC38A5, SLC3A1, SLC8B1, SMAD3, SMAD7, SMARCC1, SMARCC2, SMC3, SNAPIN, SNRPF, SOD1, SORCS2, SOX4, SOX9, SPINK4, SPTBN2, SRF, SRPRA, SRSF1, STAT5B, STIMATE, STK11, STK39, STOML2, STRADB, STT3B, SUMO1, SUMO4, SUPT6H, SV2A, SV2C, SYN1, SYT15, SYT4, SYTL3, TACR2, TAOK3, TBC1D22A, TBX2, TBXA2R, TCF15, TFIP11, THBD, THOC3, THOC5, THRA, THY1, TIMELESS, TIPIN, TMEM79, TMSB15B, TNF, TNFAIP6, TPM1, TPR, TPT1, TRAF1, TRAPPC14, TREM2, TRIAP1, TRIM11, TRIM27, TRIML1, TRMT10C, TRPM1, TRPV4, TSC2, TSG101, TSSK4, TTLL1, TTR, TUBE1, TUT4, TWNK, TYW2, UACA, UBE2E1, UBE2M, UCP3, UGT1A1, UNK, UPF1, USO1, USP33, USP9Y, VCL, VHL, VIPR2, VMP1, VOPP1, VPS36, WIPF1, XRN1, YY1, ZFHX3, ZNF185, ZP3

Column: mmc5.xlsx-h_all_v2022_1_Hs_symbols-Unnamed_358
Genes (533): ABAT, ABL1, ABO, ACE2, ACHE, ACOX2, ACTL6A, ACTN3, ADAM17, ADGRG3, ADNP2, ADTRP, AGFG1, AGPAT2, AK3, AKAP12, ALAD, ALAS2, ALDH3A2, ALKBH5, ANAPC15, ANAPC2, ANGPTL3, ANKRD6, AOC1, AP1M1, AP3B2, APOA1, APP, ARHGDIA, ARID1B, ARL6, ARL6IP1, ASF1A, ASIC3, ASTL, ATG12, ATP12A, ATP2A1, ATP2C2, ATP5IF1, ATP5MC3, ATP6V1A, BACE1, BCL7A, BEND6, BIN1, BIRC7, BLNK, BLOC1S4, BRDT, BST2, C15orf62, C1QC, C5AR1, CACNA1A, CACNA1B, CACNA1C, CACNB2, CAMK2D, CARD10, CARD8, CASP1, CCL19, CCL21, CCL23, CCL24, CCL3L1, CCND1, CCND3, CCPG1, CCT3, CD74, CDC25A, CDC25B, CDC73, CDHR2, CENPE, CGN, CGNL1, CHMP1A, CHMP2B, CHMP5, CHMP7, CLDN17, CLMN, CLPB, CLSTN1, CNEP1R1, CNTN2, CPTP, CRACD, CRIM1, CRYL1, CST7, CUL4A, CUX2, DAGLA, DALRD3, DBNL, DDIT4, DEFB114, DGAT1, DHRS3, DLG5, DNAH3, DNMT3B, DOCK10, DOLK, DPM2, DPP6, DSCAML1, DTL, DYNLT1, DYSF, E2F1, EDEM1, EEF2, EHD2, EHF, EIF4B, EIF4G1, ELAPOR1, EMD, ENDOD1, ENTPD6, EPS8L1, ETV2, ETV3, EXOSC3, EXPH5, EYA2, F10, F12, F2R, FBXL7, FCER1G, FDX1, FER, FERMT3, FES, FGF18, FGF5, FGF7, FGF8, FGF9, FGFR2, FHIT, FKTN, FLNA, FMR1, FOXB1, FOXE1, FOXO3, FRS2, FXYD2, GAD1, GADD45A, GBA1, GDF3, GDI1, GJA8, GLI3, GMDS, GNAT1, GOLGA8G, GPBAR1, GPC1, GPD1L, GPHRB, GPR12, GPR15, GPR21, GPRC5D, GRB7, GRIFIN, GRIN2C, GRK5, GRN, GRXCR1, H1-0, H2AC7, H2BC7, H3C14, H3Y1, H4C2, H4C6, HAUS7, HBA1, HCK, HESX1, HFE, HK1, HLA-F, HMGB1, HNRNPF, HOXD13, HPRT1, HPX, HRAS, HSF2, HSPD1, HTR5A, HYAL1, IFNA2, IFNG, IGF1R, IL13RA2, IL17B, IL1B, IL2, IL36A, IL4R, IL5, IL6, INHA, INTS7, IRAG2, IRAK1, IRF8, IRGM, ITGAV, ITGB3, ITPR1, JAK2, JCHAIN, JUND, KCNA6, KCNA7, KCNE4, KCNF1, KCNH2, KCTD21, KIF15, KIF21B, KIF2A, KIF5C, KIF9, KIT, KLF10, KLHL14, KLHL20, KNL1, KRIT1, KRT33B, LAMA3, LAMP1, LBP, LDHC, LDOC1, LHFPL5, LMBR1L, LMO3, LMO7, LPAR3, LRFN4, LRIG2, MAD2L1BP, MAIP1, MAP1LC3B, MAP2K5, MAP4K4, MAPK3, MAPK8, MAS1, MBTPS2, MCAM, MCOLN3, MDM2, MEGF10, METTL16, MFSD2A, MGST2, MKRN3, MKS1, MOV10, MRE11, MRPS11, MRPS14, MST1R, MSTN, MTA1, MTM1, MYC, MYH3, MYO1C, MYO7A, N4BP1, NCALD, NCDN, NCF1, NDE1, NDUFB5, NDUFV2, NEDD4, NEUROG3, NFATC4, NHLRC3, NIPBL, NKX2-1, NPVF, NR5A1, NRROS, NTRK1, NUP58, OBSCN, OGT, OPN5, OR2A7, OR2C1, OR2M2, OR2T33, OR4M1, OR51V1, OR5B3, OR6S1, OR8H2, OR9Q1, P2RX2, P2RY1, PABPC3, PAFAH1B2, PAK1, PAK6, PALM, PARP10, PARP6, PCBP1, PCBP2, PCDH18, PCK1, PDCD5, PDE4D, PDGFD, PDK2, PEAK1, PFKFB2, PFKM, PHF12, PID1, PIK3CA, PIK3CG, PIK3R1, PLA2G4A, PLCB1, PLD3, PLN, PLPPR1, PLSCR1, POU4F3, PPARA, PPARD, PPP1CA, PPP1R12A, PPP5C, PRIMPOL, PRKAA1, PRKCD, PRKCQ, PRKD2, PRXL2C, PSEN1, PSMA8, PSMC2, PSME2, PTPRR, RAB1B, RAB37, RAB40AL, RANGAP1, RAP1A, RAP1GDS1, RASA1, RASA3, RASGRP3, RB1, RBBP8, REN, RGCC, RGS21, RGS7, RHBDF1, RHOU, RIMBP2, RIMKLA, RIMS1, RINT1, RNASE2, RNF213, RNF6, RNGTT, ROCK2, RORA, RPH3A, RPL23, RPS29, RPS6KA3, RSAD2, RUFY3, SAA1, SARNP, SATB2, SBK1, SBNO1, SCN1B, SCNN1D, SEC13, SEMA3E, SEMA4C, SEMA4G, SEMA5A, SERINC5, SERPINA11, SERPING1, SHANK1, SHFL, SHH, SHISA6, SIPA1, SIRT1, SIRT2, SIX4, SKAP1, SLAMF1, SLC11A2, SLC22A13, SLC22A2, SLC22A8, SLC25A16, SLC25A5, SLC35D3, SLC38A2, SLC39A1, SLC3A2, SLC6A1, SLC8B1, SLFN12, SLK, SMAD4, SMARCC2, SMARCD1, SMARCD3, SMPD4, SNX17, SOCS3, SOS1, SOST, SOX15, SOX6, SOX8, SPDYE1, SPEN, SPIRE1, SRSF2, STAT3, STIM2, STK11, STXBP5L, STYXL1, SVIL, SYN2, SYT7, SYTL4, TACR1, TAF9, TAFA5, TAP2, TBCD, TBX3, TBX6, TCF21, TENT2, TES, TFPT, THBS1, TIMM50, TJP3, TLE1, TLR2, TLR3, TM4SF20, TMEM163, TMEM225, TMEM259, TMEM38B, TMOD4, TNRC6A, TPO, TPR, TRAF2, TRAPPC8, TRIM23, TRIM32, TRNAU1AP, TRPC5, TRRAP, TSC1, TSPAN8, TTK, TTYH1, UBA52, UBAC2, UBE2B, UBE2D3, UBE2K, UBE2N, UBQLN1, UBXN1, UCHL1, UFSP2, ULK1, ULK2, USF1, USP14, USP50, UTP3, UVRAG, UXT, VAMP1, VASP, VENTX, VNN1, VPS13A, VPS54, WAS, WDR77, YOD1, YTHDF3, ZDHHC2, ZIC3, ZNF391, ZNF507, ZYX

Column: mmc5.xlsx-h_all_v2022_1_Hs_symbols-Unnamed_359
Genes (533): ABCC1, ABCC8, ABCD2, ABI3, ABLIM3, ABR, ABRAXAS1, ACE2, ACO1, ACOX3, ACSL3, AGFG1, AGT, AGTPBP1, AHCTF1, AIF1, AIFM1, AIM2, ALKBH1, ALOX15, ANAPC11, ANP32A, ANXA6, AQP5, ARF6, ARHGDIB, ARHGEF2, ARID3A, ARL2, ARRB2, ARRDC3, ASAH1, ASGR1, ATAT1, ATOH1, ATP13A3, ATP5F1C, ATP5PO, ATP6V1B1, ATRX, BAAT, BAZ1B, BCL10, BEGAIN, BID, BIRC3, BRINP3, BRME1, BRMS1, C3, CABP4, CACNA1B, CACNA1C, CACNA1D, CACNB3, CADM1, CALM2, CAMKV, CAPN7, CARD8, CARMIL3, CASP2, CBLB, CCDC39, CCL1, CCL21, CCL22, CCL4, CCN1, CCNB2, CCR8, CCT2, CD34, CD38, CD81, CDC20, CDC25B, CDC25C, CDC42BPG, CDK1, CEACAM1, CEP78, CFAP77, CHD7, CHRNA9, CHSY1, CILP, CLEC18C, CLEC3B, CLEC6A, CLEC7A, CLIP3, CNOT1, CNTLN, CNTN2, COP1, COPS3, COPS7B, COX19, CPEB3, CROT, CSDC2, CTR9, CTTNBP2, CUX2, CXCL11, CXCL12, CXCR4, CYP4V2, CYP7B1, DARS2, DCP1A, DDI1, DDO, DDX21, DERL2, DHX36, DIP2B, DNAJA3, DNAJC18, DPP10, DPPA4, DYNLL1, DYRK3, E2F2, EEF2K, EGFR, EHHADH, EIF2AK4, EIF4E, ELP3, EML4, EOMES, EPHA2, EPHB1, EPN1, ERBIN, ESAM, ETF1, ETV3, ETV4, EXOSC1, EXT1, EYA3, F2RL1, F5, FADS1, FAM161A, FBXL22, FCGR1A, FER, FEZ2, FGF1, FGF10, FGF16, FGF17, FGF6, FGF8, FGF9, FGFR4, FGR, FLCN, FLNA, FLT3, FNBP1L, FOXA2, FOXL1, FUT1, FUT4, GABRB1, GAD2, GALNT1, GATA1, GC, GCDH, GDNF, GEMIN4, GIT1, GJD2, GLG1, GLRX, GLUL, GOLGA2, GPAA1, GPD1, GRN, GSK3A, GTPBP6, GTSE1, GUCA1B, H1-2, H2AX, H2BC6, H3C15, H4C12, H4C5, HAMP, HBA2, HCLS1, HES1, HIPK2, HK1, HK2, HLA-C, HLA-G, HMGB3, HMMR, HNRNPM, HOPX, HPX, HRAS, HRG, HSD3B7, HSF2, HTR2A, HTR6, ID2, IFFO1, IFITM1, IFNA4, IFNG, IFNGR1, IFT140, IFT38, IFT80, IL13, IL1RN, IL2, IL33, IL36RN, IL5RA, IL6, IL6R, IL7, IMPACT, INHBA, INIP, INTU, IRS1, ITCH, ITGAM, ITGAX, ITGB8, ITPR2, ITPRIP, JAK3, KCNA1, KCNA10, KCNA7, KCNB1, KCNG1, KCNJ2, KCNMB4, KCTD13, KDM5A, KIF1B, KIF27, KIF5B, KIFC3, KIT, KLK5, KMT5C, KRT34, L3MBTL1, LAMC2, LAMTOR5, LBP, LCK, LDAH, LHFPL5, LMTK2, LOC102724971, LPIN1, LTBP4, MACIR, MAN2A1, MAP2K7, MAP3K15, MAPK11, MAPRE1, MCAT, MDK, MED1, MEFV, MESD, MFF, MICB, MIDN, MIIP, MINK1, MLX, MLXIPL, MMD2, MMP9, MON1B, MOV10, MR1, MRPL36, MSH2, MTNR1A, MTSS1, MYOC, MYT1L, MZB1, NCBP2, NCOA1, NDUFB6, NDUFV3, NECAB2, NETO2, NFKB1, NID1, NIN, NLRP10, NLRP12, NLRP2B, NOG, NOX1, NPAS4, NPHP3, NPPA, NR6A1, NRP2, NRROS, NT5C1B, NTRK2, NYAP1, NYNRIN, OPN3, OR10H5, OR12D2, OR2A7, OR2M7, OR2T33, OR3A1, OR4C6, OR4K3, OR5T3, OR8D1, OR8H3, OR9K2, OR9Q2, PADI6, PAFAH1B3, PAK2, PCBP2, PDCD11, PDE9A, PDGFA, PDK4, PDLIM2, PDXP, PFAS, PFKP, PFN1, PHLDA1, PICALM, PIK3CB, PIP4P1, PITPNB, PIWIL2, PKD2, PLA2G1B, PLA2G4A, PLA2G7, PLEKHA1, PLSCR4, POMC, POU4F1, PPFIA1, PPM1E, PPP1CA, PPP1CB, PPP1R12B, PPP1R2, PPP2R1B, PPP4R3B, PRCP, PRIM2, PRKAA2, PRKCA, PRKCZ, PRKN, PRODH, PSEN2, PSMC3, PSME4, PTK2B, PTK7, PTPN2, PUM1, PXN, RAB29, RAB3GAP2, RAP1B, RAP1GDS1, RAPH1, RASAL2, RASIP1, RDX, RGN, RGR, RLIM, RMDN3, RNASE3, RNASEH2B, RNF6, ROBO1, RORC, RPL24, RSPH6A, RUFY3, RUSC1, SASH1, SCNN1G, SCRIB, SEMA3D, SEMA3E, SEMA4C, SERP1, SERPINA12, SERPINA5, SETD2, SFRP1, SFXN3, SH3BP4, SHANK1, SIAH3, SLC1A2, SLC22A13, SLC22A6, SLC28A2, SLC2A10, SLC2A8, SLC4A1, SLC4A7, SLC6A2, SLCO1C1, SLPI, SMARCA5, SMARCD1, SMARCD2, SMG1, SMO, SMURF2, SOCS6, SOHLH2, SORCS2, SOS2, SOX12, SP1, SRSF11, SRSF3, ST13, ST3GAL5, ST7L, STAB1, STAC2, STAT5B, STMN3, SV2C, SYNDIG1, SYP, SYTL5, TAF10, TBC1D22A, TBC1D22B, TBX15, TBX6, TBXA2R, TCL1A, TESMIN, TF, TG, THBS4, TLE2, TLE6, TLR4, TLR9, TMEM131L, TMEM231, TMEM95, TMOD1, TMOD3, TMPRSS12, TNF, TNFAIP3, TNNI3K, TNR, TP53AIP1, TPX2, TRAF3, TRH, TRIM2, TRIM37, TRPM2, TSLIG2, TSPAN8, TSTD1, TTN, TUBA4A, TUBG1, UBASH3B, UBB, UBE2E2, UBE2L3, UBE2NL, UBL5, UBR5, UCN, UMODL1, UPF1, VAMP2, VAMP7, VCP, VGF, VSX1, VWC2, WARS1, WDR45B, WDR91, WNK1, WNT3, WWOX, YJU2B, ZBTB12, ZFAND5, ZFHX3, ZFP57, ZNF423, ZNF544, ZNFX1, ZW10
